Paper: PMC7747643 (part 2 of 2)
Source: Rummagene, which extracts columns of genes from supplementary tables. Genes are given as human symbols even where the study used another organism, and not in the table's order.

Column: 41598_2020_78416_MOESM6_ESM.xls-Sheet0-Unnamed_1
Caption: pathways, while SS stimulates glycolytic biosynthesis, cytoskeletal signaling, and cytokine signaling (Fig. S7b, Table **S4**)  Supplementary Table S4
Genes (1747): A4GALT, AARS1, ABCA8, ABCC3, ABCF2, ABHD17A, ABHD17C, ABHD2, ABHD5, ABI3BP, ABL2, ABLIM3, ABTB3, ACAA2, ACAT2, ACBD3, ACKR3, ACSL1, ACSL3, ACTN1, ADAM19, ADAM9, ADAMTS1, ADAMTS12, ADAMTS15, ADAMTS3, ADAMTS6, ADARB1, ADCY3, ADGRA3, ADGRL2, ADGRL3, ADH1B, ADM, ADM2, ADORA1, ADORA2B, ADPRM, ADSS1, AEN, AFAP1, AFMID, AGPAT5, AGTPBP1, AHCTF1, AHDC1, AHNAK2, AK2, AK4, AK5, AKAP12, AKAP5, AKAP9, AKR1A1, AKR1C3, ALDH1L2, ALDH3A2, ALDH6A1, ALDOA, ALDOC, ALMS1, AMD1, AMER1, AMFR, AMOTL2, ANGEL1, ANGPT1, ANGPTL1, ANGPTL2, ANGPTL4, ANK1, ANKH, ANKRD1, ANKRD10, ANKRD13D, ANLN, ANP32E, ANXA1, ANXA2, ANXA3, ANXA5, ANXA6, AP2A1, APCDD1, APLN, APOD, APOL4, APOLD1, AREG, ARF4, ARFGAP3, ARFGEF3, ARG2, ARGLU1, ARHGAP10, ARHGAP11A, ARHGAP20, ARHGAP22, ARHGDIB, ARHGEF10, ARHGEF28, ARHGEF3, ARHGEF37, ARHGEF39, ARHGEF4, ARHGEF40, ARID1A, ARID4B, ARID5B, ARK2C, ARL4A, ARL4C, ARLN, ARMCX3, ARPC3, ARSJ, ASAP2, ASB1, ASCC3, ASL, ASNS, ASPH, ASPM, ASPN, ATAD2, ATAD2B, ATF3, ATF4, ATF6B, ATG16L1, ATIC, ATP10D, ATP1B2, ATP1B3, ATP6V0A2, AUP1, AURKA, AURKB, AUTS2, AXIN1, AXL, B3GALT2, B4GALT5, B4GAT1, BACH1, BAHD1, BAIAP2L1, BBS12, BBS2, BCAR3, BCAT1, BCDIN3D, BCKDHB, BCL10, BCL2L11, BCL9L, BCOR, BDNF, BEND5, BET1L, BHLHE40, BIRC3, BIRC5, BMAL1, BMAL2, BMF, BMP4, BNIP3, BNIP3L, BRAT1, BRCA1, BRD1, BRD3, BRD3OS, BRINP1, BTAF1, BUB1, BUB1B, C11orf24, C12orf75, C17orf58, C17orf67, C1RL, C1S, C1orf21, C2orf72, C5orf46, C6, C6orf132, C8orf34, CA9, CABLES1, CACNA1G, CACUL1, CALU, CAMK2N1, CAMKK1, CAMSAP1, CAP2, CAPN15, CAPN2, CAPNS1, CARD19, CASKIN2, CASP2, CASP8AP2, CAT, CAV1, CAV2, CAVIN1, CAVIN2, CAVIN4, CBARP, CBFB, CBL, CBR1, CBX2, CBX6, CCAR2, CCBE1, CCDC159, CCDC191, CCDC3, CCDC50, CCDC66, CCDC69, CCDC80, CCDC81, CCDC9B, CCL28, CCN2, CCN4, CCNA2, CCNB1, CCNB2, CCND1, CCND3, CCNDBP1, CD109, CD177, CD248, CD274, CD302, CD59, CDC20, CDC25C, CDC42EP1, CDC42EP2, CDC50B, CDCA3, CDCA5, CDCA7L, CDCA8, CDCP1, CDH13, CDH18, CDH2, CDIPT, CDK1, CDK13, CDK18, CDK19, CDK5RAP2, CDK5RAP3, CDK9, CDKN1A, CDKN2C, CDKN3, CEBPD, CEBPG, CELF2, CENPE, CENPF, CENPO, CENPW, CEP128, CEP250, CEP295, CEP55, CFAP251, CFL2, CHAMP1, CHD1, CHD1L, CHD3, CHD7, CHI3L1, CHI3L2, CHML, CHMP3, CHRM2, CILP2, CIPC, CIRBP, CIT, CKAP2L, CKB, CLCF1, CLCN7, CLDN1, CLDN11, CLEC18B, CLEC3B, CLIC1, CLIP1, CLN8, CLPX, CLTCL1, CLU, CLUH, CMIP, CMKLR1, CMSS1, CMTM8, CNOT11, CNOT6L, CNTN3, COBLL1, COG6, COL10A1, COL12A1, COL15A1, COL4A5, COL5A2, COL8A1, COL9A2, COLEC10, COMMD5, COPZ2, COQ10B, CORIN, CORO1C, CORO2A, COTL1, COX10, COX11, COX14, COX20, COX5B, COX7A2, CPM, CPT1A, CPXM2, CRABP2, CRH, CRIM1, CRLF1, CSF1, CSNK1G2, CSRNP1, CSRNP2, CSTF2T, CTBP2, CTDP1, CTH, CTNNA1, CTSC, CUL3, CUL7, CXXC5, CYB561A3, CYP1B1, CYP26B1, CYP27A1, CYP51A1, DAP, DAPK1, DARS1, DCAF12, DCK, DCLK1, DCUN1D2, DDB2, DDI2, DDIT3, DDIT4, DDR2, DDX41, DDX46, DDX5, DEK, DENND2A, DENND2B, DENND4B, DENND5A, DEPDC1, DERL3, DGCR2, DGCR6L, DGKI, DGKQ, DHCR24, DHCR7, DHRS1, DHRS3, DHRS7, DHX29, DHX30, DHX34, DHX37, DIAPH3, DIO2, DIO3, DIPK2A, DKK2, DLC1, DLG1, DLGAP5, DLX1, DLX2, DMD, DNAAF9, DNAH11, DNAH5, DNAJA1, DNAJB11, DNAJB4, DNAJC18, DNASE1L1, DOCK7, DOLK, DORIP1, DOT1L, DPY19L4, DSN1, DSP, DST, DUSP1, DUSP16, DUSP23, DUSP5, DUSP7, DYNC1H1, DYNC1LI2, DYRK1A, DZIP3, E2F4, E2F7, ECH1, ECT2, EDA2R, EDIL3, EDN1, EDN2, EDRF1, EEPD1, EFEMP1, EFEMP2, EFL1, EGLN1, EGR2, EHBP1, EHBP1L1, EIF2S2, EIF4A2, EIF4B, EIF4ENIF1, ELAC2, ELF1, ELL2, ELOVL5, EMP2, EMSY, EN1, ENG, ENO1, ENO2, ENOX1, ENTPD5, EPB41L2, EPB41L3, EPG5, EPHA2, EPHA4, EPHB3, EPHX1, EPRS1, ERCC4, ERF, ERLEC1, ERLIN2, ERMN, ERO1A, ERO1B, ESCO2, ESM1, ESPL1, ESRRA, ESYT2, ETFDH, ETV4, ETV6, EVA1B, EXT1, EXTL3, EYA3, EZR, F2R, F2RL2, FADS1, FADS2, FAIM2, FAM114A1, FAM131B, FAM13A, FAM168A, FAM171B, FAM180A, FAM20A, FAM20C, FAM222B, FAM53C, FAM89A, FAP, FASN, FAT1, FBN1, FBN2, FBXL2, FBXL7, FBXO10, FBXO31, FBXO32, FBXO5, FBXW5, FBXW8, FDFT1, FDPS, FEM1C, FER, FGF11, FGF2, FHL3, FHOD1, FIBIN, FILIP1L, FKBP5, FKBP9, FLAD1, FLNA, FLNB, FLT1, FLYWCH2, FMN1, FMO1, FMO2, FN1, FNBP1, FNDC3B, FNIP1, FOSB, FOSL1, FOXC1, FOXK2, FOXM1, FOXO1, FRAT2, FRMD4A, FRMD6, FRY, FRZB, FSTL1, FSTL3, FSTL5, FTL, FXYD5, FZD1, FZD2, FZD5, FZD7, G6PD, GAB2, GALNT1, GALNT5, GALNT6, GANAB, GANC, GAPDH, GARNL3, GAS1, GAS6, GAS7, GATA2, GATAD2A, GATAD2B, GBE1, GBF1, GBP2, GBP3, GCH1, GCHFR, GCLM, GDE1, GDF11, GDI1, GFM1, GFPT2, GFRA1, GFUS, GGCT, GGT5, GHDC, GLMN, GLUL, GMNC, GMPPA, GMPS, GNA14, GNAI2, GNAS, GNB1, GNB4, GNG12, GOLGB1, GPC6, GPI, GPNMB, GPR137, GPR146, GPR176, GPR39, GPRC5A, GPRC5B, GPSM2, GPT2, GPX8, GREB1L, GRIA1, GRPEL2, GRWD1, GSR, GSTM4, GTPBP2, GXYLT2, GYS1, HACD1, HACD3, HADH, HADHB, HAPLN1, HCFC1, HDAC11, HDAC5, HDAC7, HDHD5, HEATR3, HECA, HECW2, HEMK1, HERC3, HES1, HEXIM1, HGF, HHIP, HIGD1A, HILPDA, HIPK3, HIVEP3, HJURP, HK2, HLA-DQB1, HMGB2, HMGCL, HMGCR, HMGCS1, HMGXB3, HMMR, HR, HRH1, HS2ST1, HS3ST3A1, HSPA14, HSPB6, HSPH1, HTR7, HYCC2, IBA57, ICE1, ID1, ID3, IDH1, IDI1, IER3, IFIT2, IFITM1, IFITM10, IFNAR2, IFT122, IGF2, IGFBP3, IGHMBP2, IKZF4, IL18R1, IL1R1, IL20RB, IL6R, IL7R, ILDR2, ILK, ILRUN, IMPDH2, ING3, ING4, INPP5F, INSIG1, INSIG2, INTS15, INTS6, INTS8, IP6K1, IPPK, IQGAP1, IQGAP3, IRAK3, IRF2BPL, IRGQ, IRS1, ITGA2, ITGA4, ITGA7, ITGB1, ITGB3BP, ITGBL1, ITIH3, ITPK1, ITPKC, ITPR1, IVNS1ABP, JADE2, JAG1, JAM2, JAZF1, JMJD1C, JPT2, KALRN, KAT6A, KBTBD11, KBTBD6, KCNAB3, KCND3, KCNJ6, KCNK2, KCNK3, KCNK6, KCNMA1, KCNS1, KCTD12, KCTD16, KCTD20, KDELR2, KDELR3, KDM1B, KDM4C, KDR, KHDC4, KHDRBS3, KHSRP, KIAA0232, KIAA0513, KIAA1191, KIAA1217, KIAA1549L, KIAA1671, KIAA1755, KIF11, KIF13A, KIF14, KIF20A, KIF20B, KIF22, KIF23, KIF24, KIF2C, KIF4A, KIF7, KIFC1, KIT, KITLG, KLF13, KLHL21, KLHL3, KLHL42, KLHL5, KNL1, KPNA1, KPNA6, KREMEN1, KRT7, LAMA4, LAMC3, LARP4, LARP4B, LAYN, LDLR, LDLRAD4, LETM1, LFNG, LGALS1, LGALSL, LHX8, LIFR, LIMCH1, LIMK1, LIMS1, LIN7A, LMAN1, LMNB1, LMO4, LNPK, LONP1, LOX, LOXL2, LOXL3, LOXL4, LPCAT3, LPIN1, LRFN4, LRP3, LRRC2, LRRC8B, LRRFIP1, LRRN4CL, LSG1, LSM10, LZTS2, MAB21L2, MACF1, MAD2L1, MAFF, MAGED1, MAGED2, MAGI3, MAML1, MAML3, MAN1A1, MAN1C1, MAN2B2, MAP2K2, MAP2K4, MAP3K12, MAP3K20, MAP3K7CL, MAP4, MAP6D1, MAPDA, MAPK6, MAPK7, MARS2, MARVELD1, MASP1, MAST3, MAT2A, MB21D2, MBD3, MBD4, MBNL1, MCM7, MCUB, MDGA1, MEA1, MECOM, MED13, MEF2A, MEGF10, MEGF9, MELK, MET, MEX3A, MFHAS1, MGARP, MGAT5, MGLL, MGRN1, MICAL3, MID1IP1, MINDY2, MKI67, MKNK2, MLH1, MLLT3, MLYCD, MMD, MMP16, MN1, MNMIP1, MORC4, MORF4L1, MORN4, MPC2, MPI, MPP4, MPP7, MRGPRF, MRPL34, MRPL41, MRPS12, MSANTD3, MSI2, MSMO1, MSRB3, MSX2, MT1E, MT1X, MTERF2, MTERF3, MTFMT, MTHFD1L, MTHFD2, MTMR11, MTMR4, MTSS1, MTUS1, MVD, MXRA7, MYADM, MYBL1, MYBPH, MYEF2, MYH9, MYL12A, MYL6, MYL9, MYLIP, MYO1B, MYO1C, MYO1D, MYO9A, MYOCD, MYOF, MYRIP, MZT1, NAA15, NAA16, NAB2, NADK2, NAGK, NAMPT, NANOS1, NAT9, NAV1, NAXE, NBAS, NBEAL1, NCAPD2, NCAPG, NCAPG2, NCAPH, NCDN, NCK2, NDC80, NDST2, NDUFB1, NDUFS3, NDUFS7, NDUFS8, NEIL3, NEK1, NEK2, NEK7, NES, NFE2L1, NFIC, NFKB2, NHP2, NID1, NIM1K, NIPAL3, NIPSNAP3A, NKD2, NLGN2, NLRC5, NME3, NNMT, NOD1, NOL3, NOL4L, NOP2, NPTXR, NQO1, NR1D1, NR2F1, NR2F2, NRBP2, NREP, NRK, NRM, NRP2, NRXN3, NSD2, NT5DC2, NT5E, NTM, NTN4, NTRK1, NUBP2, NUCB2, NUF2, NUFIP1, NUFIP2, NUMBL, NUP50, NUPR1, NUSAP1, NXF1, NXPH3, OARD1, ODC1, OLFML2B, OLFML3, OMD, OPHN1, OPN3, OPTN, OSBPL2, OSBPL5, OSMR, OSTC, OTUD4, OXCT1, OXSR1, OXTR, P3H1, P4HA1, P4HA2, P4HB, PABIR1, PACS1, PADI1, PADI2, PAG1, PAICS, PAIP2B, PAK1, PALMD, PANK1, PAPSS2, PARD3B, PARP14, PARP9, PARVA, PAXBP1, PBK, PCDHA4, PCIF1, PCK2, PCNT, PCNX3, PCSK5, PCSK9, PDCD1LG2, PDCD7, PDE1A, PDE4B, PDE4C, PDE9A, PDGFA, PDGFC, PDGFRA, PDGFRB, PDIA5, PDIK1L, PDK1, PDK4, PDLIM1, PDLIM3, PDLIM4, PDP1, PDP2, PDPR, PDXK, PDZD8, PEA15, PEAR1, PER1, PER2, PFKFB4, PFKL, PFKP, PFN1, PFN2, PGAM1, PGAP6, PGD, PGK1, PGM1, PGRMC2, PGS1, PHAF1, PHETA1, PHF12, PHF23, PHGDH, PHKA1, PHKB, PHLDB1, PHLPP1, PHLPP2, PHYKPL, PI4K2A, PIAS1, PIAS4, PIGQ, PIH1D1, PIK3R3, PIK3R4, PIM1, PIMREG, PIP5K1A, PIP5K1C, PIR, PISD, PITPNM1, PJA2, PKDCC, PKM, PKN1, PLA2G4A, PLA2G4C, PLAU, PLCB1, PLCL2, PLEKHA4, PLEKHA6, PLEKHF1, PLEKHH3, PLK1, PLK4, PLOD1, PLOD2, PLP2, PLPP5, PLPPR4, PLSCR4, PLXNA3, PLXNB1, PLXNC1, PM20D2, PMAIP1, PML, PNCK, PNMA2, PNO1, PNPLA3, POC1A, PODNL1, POFUT2, POGLUT1, POLH, POLQ, POLR1B, POLR1C, POLR2B, POLR2L, POLR3E, POLR3K, POP1, POP5, POR, POSTN, POU2F2, PPARD, PPARGC1A, PPDPF, PPFIA3, PPFIA4, PPFIBP1, PPL, PPM1A, PPME1, PPP1R10, PPP1R12B, PPP1R14B, PPP1R15A, PPP1R3C, PPP6R1, PRC1, PRCC, PRELID2, PREX1, PRICKLE1, PRKAA2, PRKAR2B, PRKCE, PRKD1, PRMT2, PRMT6, PRPH2, PRR11, PRR12, PRR3, PRR5L, PRRG1, PRRX2, PRSS12, PRSS23, PRSS35, PSMD11, PSME3, PSME4, PTCH1, PTGER2, PTGER4, PTGFRN, PTGS1, PTK2, PTK2B, PTK7, PTMA, PTPN14, PTPRB, PTPRD, PTPRF, PTPRG, PTPRK, PTPRQ, PTPRU, PTTG1, PUS1, PXN, PYCR1, PYGL, PYGM, PYROXD1, QTRT1, RAB11FIP1, RAB31, RAB3A, RAB6B, RACGAP1, RAD51, RAD54L2, RAI1, RAMP1, RANBP3L, RAP2A, RAPGEF5, RARG, RASD1, RASGRF2, RASGRP3, RASL11B, RASSF1, RASSF2, RBBP6, RBFOX2, RBM3, RBMXL1, RCAN1, RCOR2, RCOR3, RDH11, RECK, REPS1, RESF1, REST, RETREG3, REXO5, RFX3, RFX7, RGMA, RGMB, RGS16, RGS17, RGS2, RGS7, RGS9, RHBDF2, RHOA, RHOBTB3, RHOD, RIC8B, RIMS1, RIN1, RIN2, RIOK3, RIPOR2, RIPOR3, RMI2, RMND5A, RND3, RNF111, RNF112, RNF122, RNF144A, RNF144B, RNF145, RNF152, RNF169, RNF182, RNF25, RNF31, RNFT1, ROR1, ROR2, RORA, RPL12, RPL26L1, RPS6KB1, RPUSD1, RRP1, RRP9, RSBN1L, RSPO3, RTL10, RTL8C, RTN4, RUSC2, S100A10, S100A11, S100A6, S1PR3, SACK1D, SACS, SALL2, SAMHD1, SAT1, SBF1, SBNO2, SC5D, SCD, SCG2, SCHIP1, SCN2B, SCN7A, SDE2, SEC23A, SEC24D, SEC31A, SECISBP2, SECTM1, SEH1L, SELENOO, SEMA3C, SEMA3E, SEMA4C, SEMA5A, SEMA6B, SENP5, SENP7, SEPTIN10, SEPTIN11, SEPTIN8, SERPINA3, SERPINB2, SERPING1, SERPINH1, SERTAD2, SESN2, SESN3, SESTD1, SETD1B, SFMBT2, SFPQ, SFRP1, SFRP2, SFT2D2, SGCB, SGCD, SGIP1, SGK1, SGO2, SH3BGRL3, SH3KBP1, SH3PXD2B, SH3TC2, SHC3, SHCBP1, SHISA9, SHMT2, SHROOM3, SIAH1, SIGMAR1, SIK2, SIK3, SIMC1, SIRAL1, SIX1, SIX2, SKA3, SLA, SLC12A6, SLC16A1, SLC16A6, SLC1A3, SLC20A1, SLC23A2, SLC25A12, SLC25A20, SLC25A25, SLC25A44, SLC25A46, SLC26A6, SLC27A4, SLC2A1, SLC2A13, SLC2A3, SLC35D1, SLC38A1, SLC38A5, SLC39A8, SLC44A1, SLC44A3, SLC48A1, SLC49A4, SLC4A4, SLC52A2, SLC5A3, SLC66A1, SLC6A6, SLC6A8, SLC7A1, SLC7A8, SLC8A3, SLC9A7, SLFN5, SLIT3, SLITRK1, SLMAP, SLX9, SMAD3, SMAD7, SMARCA2, SMC2, SMG6, SMIM43, SMO, SMPDL3A, SMS, SMURF2, SNAI1, SNAI2, SNED1, SNRNP48, SNX27, SNX30, SOCS5, SORCS2, SOSTDC1, SPACA9, SPAG1, SPAG4, SPAG5, SPAG7, SPATA18, SPC25, SPECC1, SPEF2, SPINDOC, SPOCD1, SPTAN1, SPTBN1, SPTSSA, SPTY2D1, SQLE, SRBD1, SRCAP, SRPK2, SRRM3, SRRT, SSR3, ST3GAL2, ST3GAL5, ST6GAL1, ST6GALNAC4, STARD13, STARD7, STAT3, STAT5A, STC2, STEAP1, STEAP2, STIL, STING1, STK39, STMN1, STOM, STPG1, STRN3, STT3A, STX7, SUCNR1, SUGP1, SULT1B1, SUZ12, SVEP1, SYBU, SYNGR2, SYNPO, SYT1, SYT16, TACC3, TAF7, TAGLN, TARS1, TBC1D16, TBC1D8, TBC1D8B, TBL3, TBX3, TCAF2, TCAIM, TCEA3, TCEAL4, TCF21, TCIM, TCTA, TEK, TENT4A, TES, TET1, TET3, TEX10, TFAP4, TFEB, TFPI, TFPI2, TGFA, TGFB1I1, TGFB2, TGFBI, TGFBR3, THAP11, THAP2, THAP4, THBS3, THRA, THSD1, THSD4, THY1, TIGD5, TIMP4, TK1, TKT, TLE3, TLL1, TLN1, TMEFF2, TMEM100, TMEM106C, TMEM107, TMEM119, TMEM135, TMEM158, TMEM182, TMEM184C, TMEM200A, TMEM26, TMEM263, TMEM41B, TMEM45A, TMEM50B, TMEM71, TMOD3, TMT1A, TNFAIP2, TNFAIP8, TNFRSF10D, TNFRSF1A, TNFRSF21, TNFSF10, TNFSF11, TNFSF15, TNFSF18, TNFSF4, TNIK, TNNT3, TNRC18, TNS1, TOP2A, TOR1A, TOR3A, TOX, TPD52L1, TPGS2, TPI1, TPM1, TPM4, TPP1, TPX2, TRAM1, TRAM2, TRAPPC14, TRERF1, TRIB1, TRIB3, TRIM22, TRIM33, TRIM35, TRIM5, TRIM55, TRIM58, TRIM7, TRIOBP, TRIP13, TRIR, TRMT9B, TSC22D2, TSC22D4, TSHZ3, TSKU, TSPAN11, TSPAN13, TSPAN31, TSPAN6, TSPYL1, TTC14, TTC3, TTC39C, TTK, TTL, TTLL6, TTPAL, TUBA1A, TUBA1B, TUBA1C, TUBB, TUBB2B, TUBD1, TUFT1, TXLNA, TXLNG, TXNRD1, TYMS, TYSND1, UAP1L1, UBC, UBE2C, UBE2G1, UBLCP1, UFSP2, UGCG, UGP2, ULK1, UNC5B, UPF3A, UQCC4, URB2, UROS, USP10, USP31, USP48, UTP15, UTP4, UTRN, VASN, VAT1, VAV2, VCAN, VDAC1, VDR, VEGFA, VIM, VLDLR, VMP1, VPS13C, VPS26B, VSIR, WARS1, WASF2, WDR1, WDR35, WDR36, WDR54, WDR75, WDR81, WDR91, WEE1, WFDC3, WNT7B, WSCD1, WTIP, WWC2, WWOX, XBP1, XPO5, XRN2, YARS1, YEATS2, YES1, YIF1B, YIPF5, YPEL1, ZBED5, ZBTB11, ZBTB21, ZBTB42, ZBTB44, ZBTB46, ZBTB7A, ZC3H10, ZC3H3, ZC3H7A, ZCCHC14, ZCCHC2, ZCCHC7, ZEB1, ZEB2, ZFAND4, ZFP36L1, ZFP36L2, ZIK1, ZKSCAN2, ZMYM2, ZMYND8, ZNF141, ZNF142, ZNF16, ZNF207, ZNF22, ZNF274, ZNF292, ZNF30, ZNF324B, ZNF331, ZNF354B, ZNF395, ZNF404, ZNF420, ZNF423, ZNF426, ZNF461, ZNF48, ZNF484, ZNF502, ZNF503, ZNF540, ZNF558, ZNF585B, ZNF598, ZNF607, ZNF614, ZNF641, ZNF664, ZNF699, ZNF737, ZNF74, ZNF773, ZNF786, ZNF791, ZNF792, ZNF827, ZNF829, ZNF844, ZNF93, ZNRF2, ZSWIM5, ZSWIM6

Column: 41598_2020_78416_MOESM5_ESM.xlsx-Sheet1-Gene_name; 41598_2020_78416_MOESM5_ESM.xlsx-Sheet1-Gene
Caption: Ti implants (Table S2) and 843 genes overexpressed in response to SS implants (Table **S3**)  Supplementary Table S3
Genes (820): A4GALT, ABCA8, ABCC3, ABCF2, ABHD17A, ABHD17C, ABHD2, ABHD5, ABTB3, ACAA2, ACACA, ACAT2, ACSL1, ACSL3, ADAMTS1, ADAMTS15, ADARB1, ADCY3, ADGRA3, ADGRL2, ADH1B, ADM, ADORA1, AHCTF1, AHDC1, AKAP5, AKR1C1, AKR1C2, AKR1C3, ALDH3A2, AMD1, AMER1, AMFR, ANGEL1, ANGPT1, ANGPTL1, ANGPTL2, ANGPTL4, ANKH, ANKRD10, ANKRD13D, ANKRD34A, AP2A1, APCDD1, APOD, APOL4, AREG, ARGLU1, ARHGAP20, ARHGEF3, ARHGEF40, ARID1A, ARID4B, ATAD2B, ATG16L1, ATIC, ATP10D, ATP1B2, ATP1B3, ATP6V0A2, AUP1, AUTS2, AXIN1, B4GALT5, BAHD1, BBS12, BCAR3, BCDIN3D, BCL2L11, BCL9L, BCOR, BHLHE40, BMAL1, BMF, BMP4, BRAT1, BRD1, BRD3, BRD3OS, BTAF1, C17orf67, C1RL, C1S, C1orf21, C6, CACNA1G, CACUL1, CAMKK1, CAMSAP1, CAPN15, CARD19, CASKIN2, CASP2, CASP8AP2, CAT, CBARP, CBFB, CBL, CBR1, CBX2, CBX6, CCAR2, CCDC3, CCDC66, CCDC69, CCN4, CCND3, CD177, CD248, CD302, CDC42EP1, CDC50B, CDIPT, CDK13, CDK5RAP2, CDK9, CEBPD, CEP128, CEP295, CHD1, CHI3L1, CHI3L2, CILP2, CIPC, CISD3, CLCF1, CLCN7, CLDN11, CLEC18B, CLPX, CLTCL1, CLU, CLUH, CMKLR1, CMSS1, CMTM8, CNOT11, CNOT6L, COL10A1, COL9A2, COMMD5, COX10, COX11, COX14, COX5B, COX7A2, CPM, CPT1A, CRLF1, CSF1, CSNK1G2, CSRNP2, CSTF2T, CTDP1, CUL3, CXXC5, CYB561A3, CYP1B1, CYP26B1, CYP27A1, CYP51A1, DCAF12, DCUN1D2, DDI2, DDIT4, DDX46, DDX5, DENND2B, DERL3, DGCR2, DGCR6L, DGKQ, DHCR24, DHCR7, DHRS7, DHX29, DHX30, DHX34, DHX37, DIO2, DIO3, DIPK2A, DLX1, DLX2, DNAJA1, DNAJB11, DOLK, DOT1L, DUSP1, DUSP14, DUSP23, DUSP7, DYRK1A, E2F4, ECH1, EDRF1, EEPD1, EIF4ENIF1, ELAC2, ELF1, ELOVL5, EMP2, EMSY, EN1, ENG, EPHA2, EPHA4, EPHB3, EPHX1, ERCC4, ERF, ERMN, ERO1B, ESRRA, ETFDH, ETV6, EVA1B, EXTL3, EYA3, FADS1, FADS2, FAIM2, FAM131B, FAM171B, FAM20A, FAM20C, FAM222B, FAM53C, FAM89A, FASN, FBXL7, FBXO10, FBXO31, FBXO32, FBXW5, FDFT1, FDPS, FHL3, FHOD1, FIBIN, FKBP5, FLAD1, FLYWCH2, FOXC1, FOXK2, FOXO1, FRAT2, FTL, FZD1, FZD2, FZD7, G6PD, GALNT1, GAS1, GAS7, GATA2, GATAD2A, GATAD2B, GBP2, GCH1, GCHFR, GCLM, GDE1, GDF11, GFM1, GFPT2, GGCT, GGT5, GHDC, GLMN, GLUL, GMNC, GMPS, GPHRA, GPR137, GPRC5B, GREB1L, GRWD1, GSR, GSTM4, HACD3, HADH, HADHB, HCFC1, HDAC5, HDAC7, HEATR3, HECA, HEXIM1, HIGD1A, HIPK3, HIVEP3, HMGCR, HMGCS1, HMGXB3, HR, HS2ST1, HS3ST3A1, HSPA14, HSPB6, HSPH1, HTR7, HYCC2, ICE1, ID1, ID3, IDH1, IDI1, IFIT2, IFITM1, IFITM10, IFNAR2, IFT122, IGF2, IGHMBP2, IKZF4, IL18R1, IL1R1, IL6R, ILDR2, ILRUN, INSIG1, INTS15, INTS6, INTS8, IP6K1, IPPK, IRAK3, IRF2BPL, IRGQ, IRS1, ITGA7, ITPK1, ITPKC, ITPR1, JADE2, KALRN, KAT6A, KBTBD6, KCNAB3, KCND3, KCNK3, KCTD12, KDR, KHSRP, KIAA0232, KIAA0513, KIAA1217, KIF7, KITLG, KLF13, KLHL21, KLHL42, KPNA1, KPNA6, KREMEN1, LAMC3, LARP4, LARP4B, LDLR, LDLRAD4, LETM1, LFNG, LHX8, LIFR, LIMK1, LMO4, LOXL4, LPCAT3, LPIN1, LRFN4, LRP3, LRRC8B, LSG1, LSM10, LZTS2, MAB21L2, MAML1, MAML3, MAN1A1, MAN1C1, MAP2K2, MAP2K4, MAP3K12, MAPK7, MARS2, MAST3, MAT2A, MBD3, MBD4, MDGA1, MED13, MEGF10, MEGF9, MEX3A, MFHAS1, MGRN1, MID1IP1, MKNK2, MLYCD, MMD, MN1, MPC2, MRGPRF, MRPL34, MRPL41, MRPS12, MSI2, MSMO1, MSX2, MT1E, MT1X, MTERF2, MTERF3, MTFMT, MTSS1, MTUS1, MVD, MYBPH, MYO1D, NAA15, NAA16, NAB2, NADK2, NAMPT, NANOS1, NAXE, NCDN, NCK2, NDST2, NDUFB1, NDUFS3, NDUFS7, NDUFS8, NFIC, NHP2, NID1, NKD2, NLGN2, NLRC5, NME3, NNMT, NOD1, NOL4L, NOP2, NPTXR, NQO1, NR1D1, NR2F1, NR2F2, NRP2, NTRK1, NUBP2, NUFIP1, NUFIP2, NUMBL, NUP50, NXF1, NXPH3, ODC1, OLFML2B, OSBPL5, OSMR, OTUD4, OTUD7B, PABIR1, PANK1, PARP14, PARP9, PAXBP1, PCDHA4, PCNX3, PCSK5, PCSK9, PDCD7, PDE1A, PDE4B, PDE9A, PDGFA, PDGFRA, PDGFRB, PDK4, PDLIM4, PDP2, PDPR, PDXK, PDZD8, PGAP6, PGD, PGS1, PHAF1, PHETA1, PHF12, PHF23, PHKA1, PHLDB1, PHLPP2, PI4K2A, PIAS1, PIAS4, PIGQ, PIK3R3, PIK3R4, PIM1, PIP5K1A, PIP5K1C, PIR, PISD, PITPNM1, PKDCC, PLA2G4A, PLAU, PLCL2, PLEKHA4, PLEKHA6, PLEKHF1, PLEKHH3, PLXNC1, PM20D2, PML, PNO1, PNPLA3, PODNL1, POGLUT1, POLR1B, POLR1C, POLR2B, POLR2L, POLR3E, POLR3K, POP1, POP5, POR, PPARD, PPARGC1A, PPDPF, PPM1A, PPP6R1, PRCC, PREX1, PRICKLE1, PRKAR2B, PRKD1, PRMT6, PRR12, PRR3, PRR5L, PRRG1, PRRX2, PSMD11, PSME3, PSME4, PTCH1, PTGER2, PTGFRN, PTK2B, PTK7, PTMA, PTPRD, PTPRG, PTPRK, PTPRU, PUS1, QTRT1, RAB31, RAB3A, RAD54L2, RAI1, RAMP1, RANBP3L, RAP2A, RARG, RASD1, RASGRF2, RASL11B, RCOR3, RDH11, REPS1, RESF1, REST, RETREG3, RFX7, RGMA, RGS16, RGS2, RHOD, RIC8B, RIN1, RIPOR3, RMND5A, RNF111, RNF112, RNF144A, RNF145, RNF169, RNF25, RNF31, RNFT1, ROR2, RPL26L1, RPS6KB1, RPUSD1, RRP1, RRP9, RSBN1L, RSPO3, RTL10, S1PR3, SALL2, SAMHD1, SAT1, SBF1, SBNO2, SC5D, SCD, SECISBP2, SECTM1, SEH1L, SEMA3E, SEMA4C, SEMA6B, SENP5, SERPINA3, SERPING1, SERTAD2, SESN3, SESTD1, SETD1B, SFMBT2, SFPQ, SFRP2, SFT2D2, SGCD, SH3PXD2B, SHC3, SIGMAR1, SIK2, SIK3, SIMC1, SIRAL1, SIX1, SIX2, SLA, SLC16A6, SLC1A3, SLC20A1, SLC23A2, SLC25A12, SLC25A20, SLC25A44, SLC25A46, SLC26A6, SLC27A4, SLC35D1, SLC39A8, SLC44A1, SLC44A3, SLC48A1, SLC49A4, SLC52A2, SLC5A3, SLC66A1, SLC6A6, SLC7A8, SLX9, SMAD7, SMIM43, SMO, SMPDL3A, SNAI1, SNAI2, SNED1, SNRNP48, SNX27, SNX30, SOCS5, SORCS2, SPAG1, SPECC1, SPINDOC, SPON1, SPTSSA, SQLE, SRCAP, SRRM3, SRRT, ST3GAL2, ST3GAL5, ST6GAL1, ST6GALNAC4, STARD7, STAT3, STAT5A, STEAP1, STEAP2, STOM, STRN3, SUGP1, SUZ12, SYBU, TBC1D16, TBC1D8, TBL3, TBX3, TCIM, TENT4A, TET3, TEX10, TFAP4, TFEB, TGFBR3, THAP11, THAP4, THRA, TIGD5, TIMP4, TKT, TLE3, TLL1, TMEM100, TMEM119, TMEM135, TMEM184C, TMEM200A, TMEM26, TMEM41B, TMEM50B, TMT1A, TNFAIP2, TNFAIP8, TNFRSF1A, TNFRSF21, TNFSF10, TNFSF11, TNRC18, TOR1A, TOR3A, TRAPPC14, TRIM33, TRIM35, TRIR, TRMT9B, TSC22D4, TSHZ3, TSKU, TSPAN11, TSPAN6, TSPYL1, TTC14, TTC39C, TTL, TTPAL, TUBD1, TXLNA, TXLNG, TXNRD1, TYSND1, UBE2G1, UBLCP1, ULK1, UNC5B, UQCC4, URB2, UROS, USP10, USP31, UTP15, UTP4, VASN, VDR, VMP1, VPS26B, WDR35, WDR36, WDR75, WDR81, WDR91, WNT7B, WTIP, WWOX, XPO5, XRN2, ZBED5, ZBTB11, ZBTB42, ZBTB44, ZBTB46, ZBTB7A, ZC3H10, ZC3H3, ZCCHC14, ZCCHC2, ZFAND4, ZFP36L1, ZFP36L2, ZMYM2, ZNF141, ZNF142, ZNF207, ZNF30, ZNF324B, ZNF331, ZNF354B, ZNF420, ZNF423, ZNF48, ZNF503, ZNF540, ZNF585B, ZNF598, ZNF607, ZNF641, ZNF664, ZNF737, ZNF74, ZNF786, ZNF792, ZNF844, ZNRF2, ZSWIM6
